Paper: PMC6147024
Gene lists read by software from the paper's tables and supplementary files (Rummagene). Names were converted to human gene symbols, whatever the organism studied; row order is not kept.

Column: mmc2.xlsx-Sheet1-Table_S6_Correlation_of_endogenous_retrovirus_genes_with_CD274_PD-L1_mRNA_expression_and_global_DNA_methylation_levels_Related_to_Figure_4
Caption: explained by the expression of methylation machinery genes (Figure 4C and additional data in **Table S6**)  Table S6. Correlation of Endogenous Retrovirus Genes with CD274 (PD-L1) mRNA Expression and Global DNA Methylation Levels, Related to Figure 4
Genes (657): ATR, UBR2, CSNK2A1, FBRS, ATRX, CBX2, ZCWPW1, MBD3, ACTR6, DDX50, MPHOSPH8, SET, NCOA2, HSPA1A, ARID1B, BMAL1, HDAC2, OGT, PRMT5, PRKCD, MBIP, SMYD4, NEK9, TAF5L, EXOSC8, HDAC1, BRPF1, NCOR1, CBX1, TADA3, SMARCA4, PPP4R3B, PRMT8, RING1, DNAJC2, DPPA3, MLLT10, UBE2B, UBR5, L3MBTL3, KDM6A, TET2, ACTR5, BRWD3, UBE2D3, PCGF3, SUPT7L, HELLS, EYA1, BANP, PBK, HLTF, SGF29, NPM2, PARP2, DPY30, CBX3, PADI2, CUL3, KDM2A, TAF5, SAFB, APOBEC3F, DNMT3B, HR, KAT8, DOT1L, CHD8, CTBP1, NCOA6, ADNP, PKN1, EYA2, USP11, HDAC5, KAT2A, TAF2, OGA, BRD3, RPS6KA3, PHIP, SMYD1, CDK1, CHTOP, TADA2A, GATAD1, ASH1L, WDR5, POGZ, EID2B, CDK3, POLE3, DNAJC1, CDK5, PHC1, PHC3, BABAM2, PRDM8, TEX10, EID2, ZNF592, SFMBT1, KAT2B, JMJD1C, INO80, PRDM4, CHAF1A, TAF12, APOBEC3H, IKZF3, CXXC1, CUL2, ATN1, MCRS1, ZBTB7C, HDAC8, PPP4C, SMARCD2, CHAF1B, HIRIP3, USP21, TP53, ZNF711, PCNA, ELP2, TAF4, FBL, MGA, LEO1, DNTTIP2, BRD9, NCOA1, PRKAB1, GADD45A, PIWIL4, KMT5A, MBTD1, ZNF217, MYO1C, RAD54L, ZNF516, EHMT2, SS18L2, SAP30L, EXOSC6, KAT6B, ZMYM2, BARD1, EXOSC5, PRMT6, PCGF6, SIRT1, DNMT1, MTF2, TAF9B, FBRSL1, TOP2B, CIRSR, NPAS2, FOXP3, RPS6KA5, ING3, DPF2, USP7, BAZ1B, MSH6, CREBBP, KDM4D, RAD51, PPM1G, HDGF, CUL5, TTK, PRDM7, PAF1, MBD5, YWHAZ, SCML4, SIRT2, UTY, SPEN, SETD6, ANP32B, FOXA1, RNF20, RSF1, TLK1, TRIM24, SCML2, TDG, SMARCE1, YWHAB, KDM4B, USP15, CRB2, NEK6, NCOR2, NSD2, PRKDC, SLF1, ARID4B, RIOX2, PPP4R3A, USP22, PADI3, CLOCK, ACTR3B, A1CF, EZH1, DZIP3, PARG, TFDP1, CDK2, PRDM2, APBB1, PHF13, CHEK1, APEX1, HDAC10, HMG20A, TP53BP1, ZNF687, ANP32A, ATM, BAZ1A, WDR82, CTR9, SMYD3, ELP1, SUZ12, PRPF31, PRDM5, ARID4A, EXOSC1, EXOSC7, HJURP, PAK2, NAP1L2, TDRD3, BABAM1, RNF168, CLNS1A, INO80B, ING5, PRDM1, MSL1, BMI1, RAD54B, STK4, RMI1, CHD4, PRDM13, PHF20L1, HIF1AN, HDAC11, BRD7, ERCC6, SMYD2, PHF8, PRDM9, PHF1, UBN1, UBE2H, CUL1, SMARCA5, SPOP, ABRAXAS1, GFI1B, SIRT6, CHD9, KAT7, TBL1XR1, UCHL5, TAF1L, TONSL, KDM4C, SIN3B, SAP30, SAP18, SFMBT2, MTA1, USP12, AURKA, PADI1, SETD1B, BRD4, SF3B3, EMSY, PRKCA, KAT5, SMARCAL1, ATAD2, DPF1, EPC2, CHUK, UHRF2, FOXP4, EPC1, HDAC6, NFRKB, PRDM16, SUPT6H, TLK2, RAG1, KDM4A, NASP, SMARCB1, EYA4, SATB2, KAT6A, BRPF3, USP46, SCMH1, DND1, SMARCA2, BAHD1, SMARCC2, ING4, SENP3, UHRF1, ZNHIT1, PHF20, MEN1, YEATS2, WAC, BRMS1L, HMG20B, SETD7, RARA, ZZZ3, CHD3, NCOA3, MEAF6, KDM2B, PHF10, DDB1, CTBP2, SUV39H2, RPS6KA4, GTF2I, CHD7, ACTB, MSL2, BRCA1, MBD6, YY1, UBE2E1, CHD6, MECP2, CDC6, PHF21A, CIT, RYBP, TAF9, EXOSC3, TAF6L, PDP1, ASXL1, SS18L1, BAZ2B, SRSF1, TYW5, SETDB2, KDM3B, SRSF3, TDRD7, ANP32E, PRMT7, TRIM28, ARID1A, CTCFL, ATXN7, UIMC1, EID1, RB1, INO80D, KDM5C, SIRT7, VDR, CTCF, EXOSC9, KDM5A, TLE2, TRIM33, CBX4, TSSK6, CHRAC1, CUL4B, NAP1L4, ATF2, HIRA, KDM6B, ASXL3, HSPA1B, MBD2, YAF2, ZMYM3, ZRANB3, E2F6, BRCC3, ARRB1, RBBP4, APOBEC3A, TAF1, CBX7, UBE2D1, ATXN7L3, HCFC1, TLE1, ACTR8, MYSM1, RCOR3, INO80E, HMGN2, PRDM6, PRR14, BCOR, SETD2, DR1, PRDM14, UBE2T, INO80C, CDK9, CDYL, MLLT1, L3MBTL1, MYBBP1A, NSL1, GATAD2B, TDRKH, CDYL2, AURKC, CHD1, ZFP57, PRMT2, KMT5B, AICDA, DDX21, HMGN3, KEAP1, CHD1L, UBE2N, ARID2, TET3, EED, LRWD1, PARP1, FOXO1, NPM1, ZMYND8, NBN, BRMS1, NUCLEOLIN, SUV39H1, LAS1L, SETD3, PRKCB, SETDB1, KDM1A, DDB2, EHMT1, CHD2, BRD2, CBX5, USP36, BACC1, PBRM1, APOBEC2, ASXL2, APOBEC3D, HDAC3, BAZ2A, ABRAXAS2, CDK7, PRDM12, TNP1, AURKB, PRKAB2, BRD8, SETD1A, EP400, SIN3A, JMJD6, CDK17, PRKAG3, SF3B1, PRKAG2, PCGF1, ATAD2B, TAF8, RBBP7, MASTL, AEBP2, MAX, DNMT3A, KDM5D, RNF2, TRIM27, HP1BP3, BRCA2, CECR2, USP3, RAG2, MBD4, NSD1, CDC73, PHF14, HUWE1, NOC2L, DPF3, RAI1, HMGN5, TOP2A, MAP3K7, SETMAR, JAK2, HLCS, SHPRH, GADD45G, HINFP, CUL4A, ING1, EXOSC4, IKZF1, TRIM16, USP17L2, RBBP5, TET1, MAZ, PHF2, MBD1, SMARCD1, MORF4L1, CENPC, BCORL1, ELP3, ASF1B, ENY2, SFPQ, APOBEC3C, ALKBH1, ELP4, TADA2B, MOV10, KMT5C, PSIP1, EP300, CBX6, RUVBL1, ZNF532, GFI1, DAPK3, MTA2, SNAI2, GATAD2A, TAF3, TFPT, REST, EZH2, HAT1, ZBTB16, HASPIN, PAXIP1, ATF7IP, PHC2, APOBEC3G, HDAC4, ASH2L, ZBTB33, PCGF5, GADD45B, SMARCAD1, LBR, YWHAE, PCGF2, EYA3, MAPKAPK3, ERBB4, SAP130, MORF4L2, MSL3, TADA1, L3MBTL4, SUDS3, BUB1, ZNF541, TAF6, PRKAA2, FOXP2, DTX3L, NFYC, PHF12, SENP1, TAF10, GLYR1, JARID2, KDM1B, RLIM, APOBEC3B, DMAP1, RNF40, SMARCC1, JDP2, CBX8, SMARCA1, PRKAA1, WSB2, NAP1L1, UBE2A, PADI4, PRMT1, RCOR1, USP16, BRD1, ING2, HDAC9, HCFC2, HDAC7, KDM3A, TAF7, NSD3, BRDT, CHD5, SUPT3H, CARM1, HMGB1, NIPBL, SP1, EXOSC2, SETD5, DEK, SMARCD3, L3MBTL2, PPARGC1A, USP44, PARP3, SUPT16H, NAA60, KDM5B, RUVBL2, FOXP1, MTA3, NAT10, MLLT6, MST1, DAXX, HMGN4, ACTL6A, PHF19, MDC1, BPTF, GTF3C4, ACTL6B, ASF1A, YEATS4, BAP1, NFYB
